Gene lists read by software from the paper's tables and supplementary files (Rummagene). Names were converted to human gene symbols, whatever the organism studied; row order is not kept.

Genes (1839): PTPRO, PIEZO2, GJC1, PAX4, CCDC136, TEX55, VSTM5, GULP1, COL16A1, GNAZ, HOXC5, MYO16, ANXA10, TDRD9, GREM1, SLC16A6, DPYSL3, PARVG, ITPR1, RORC, CXCL6, SCARF2, UQCRHL, ITGAM, KIFC3, CYP1A1, GPR155, PRSS33, PTGR3, ACSL1, EDNRA, LRRC43, CPO, ARMC2, PCDH7, ASIC1, HOMER1, C19orf33, FAM184A, ANTXR1, PAMR1, RASGRF1, CACNA1E, TMEM170B, LILRB4, GPR15LG, FAP, CCBE1, ID2, ADCY1, MRGPRF, CHADL, FBLN1, DDX43, PARP15, ATP11A, LGALS3, BCL2, ID3, ACSM3, NAT16, NUF2, CHP2, HES5, ZNF677, CXCR4, C11orf96, GUCY2D, CLCA1, FRMD3, RSPH14, SAMD3, SPHK1, MFGE8, FXYD6-FXYD2, P3H1, IL24, UNC5A, LTBP4, ARHGAP10, PDE10A, PABPC3, SERPINE2, PALD1, CARD11, EIF3CL, TROAP, CYP7B1, MLXIPL, PIGZ, FOXA1, ADGRG3, IRAG1, C2orf72, EVC, MAP7D2, GCNT4, A2ML1, CDH6, OSM, CD22, SLC29A3, SPINK5, NID1, GUCY1A1, MMP11, STC2, HMCN1, UGT1A10, SCN2A, FXYD2, MAP1A, LAMA4, LMOD1, PRPH, C1S, HIP1, CD19, STON1-GTF2A1L, FCN3, OR51E2, IFI44, RAPGEF4, PCDH20, IL17REL, LONRF2, DOCK3, ESPNL, ROBO4, PRF1, NAV3, KLRD1, FOXM1, TLCD3B, RHEBL1, PEG3, COL8A1, PLEKHG2, RFC3, SERTM2, DHCR7, ATP8A1, NDN, FIBCD1, FGL1, RHBG, SIRPB1, NXPH4, HSD17B2, QKI, CD248, NEUROG3, RNF225, LATS2, SESN3, NPR1, ZNF257, ID1, TGM2, VSIG2, HSD11B1, TMCC2, ARL4C, COL1A2, IGFBP5, RNFT2, GRK1, MELK, TMEM52B, NCR1, ADAM12, CRTAC1, GYPC, EDA, OPTC, ITGA10, ADRA2C, PLEKHO2, SLC11A1, MDFI, KIAA1755, GPSM1, GSG1, RTL1, QPCT, AKAP12, CA11, ZNF365, GATA2, CTSK, ADM, ACTA2, BTG2, MYL9, SNAI2, FYB1, PAPLN, MEIS1, DLC1, LAMA5, SHROOM1, REG3A, RBL1, ENTPD5, ALPG, ITGB3, ZBTB7C, ATP8B1, MAP6, CLNK, BMP2, PTPN7, TIMP3, KSR2, KIF14, ROR2, PDZK1IP1, PPFIA4, COL27A1, UGT1A1, ARHGEF17, TACR2, IGFBP3, ADAMTS10, CHN1, PRR11, GINS4, GPR17, CHAF1B, MYH11, FBN1, RPL41, SMOX, DIO2, STMN3, AIF1L, NEXN, KLRC3, FAM171B, RUMY4, RETNLB, HK3, PHGR1, BOC, EVX2, GPR176, AQP9, LRATD1, TFPI, HSPA1B, AANAT, THBS2, ITGA11, COL17A1, ABCG1, CLCA2, ANOS1, FMO5, FEZ1, DPF3, FBLN5, GTF2A1L, LVRN, PNMA8B, FERMT2, CENPH, SPOCK2, PDE1B, GRIN2C, NR3C2, ARHGEF25, RBMS1, TENM1, RASL10B, PLA2G2D, TPX2, P2RX5, CLDN1, KCNMB1, LKAAEAR1, TNIP3, ZNF883, CLEC1A, FILIP1, STX2, ZFPM2, SPEG, PHGDH, POLQ, ID4, MTCL3, GATA5, ALOX15, MCAM, KLHL14, FSTL1, SCD5, SGIP1, LRRIQ4, SLC1A2, TNC, LIMA1, CLSTN2, CLDN14, HOXC4, LTF, BEST2, TSPYL5, UNC13A, GLI2, GNG2, FPR2, UPK1B, ATP10A, E2F1, SLC19A1, FLNC, BNC2, IFITM1, SLC7A7, MS4A4E, HHLA2, VEGFC, H2BC26, PTCHD1, JAM3, SYP, CRMP1, TRPS1, CHRDL2, NOS1, ZNF354C, SARDH, TRNP1, TNFAIP6, CXCL13, RYR2, SLC2A1, WNT2, ABCA9, DIPK2B, PTGIS, PTGDR, AMPH, TOP2A, CPLX1, CCR4, RSPH4A, ACTG2, PTCHD4, MAB21L4, UHRF1, KEL, OLR1, LRRC18, AJM1, AOC3, TSPAN18, FCGR1A, SDR42E1, AEBP1, TAMALIN, RASL11A, LZTS1, E2F7, ADAMTS5, TEAD2, LINGO3, ABCA6, SLC1A3, COL11A2, CHAC1, CLEC7A, COL18A1, ITGBL1, RUMY3, POPDC1, SCN3B, SULT1B1, ZNF521, KIF1A, SLC5A4, PDGFRB, NAT14, SPAG16, CAMK2N2, LDLRAD2, ADAM19, NIPAL4, CES1, DTL, MAP2, EGFLAM, RETREG1, HSPA12A, AVPR2, GALNT14, PDLIM3, FAM131C, NHSL2, GUCY1A2, ITGA1, MGP, PNPLA3, BST2, EPOP, APOLD1, COMP, IGDCC4, GPRIN2, PNMA6A, C1QTNF7, PPP1R18, KCNAB2, JPH2, HASPIN, ESM1, DYSF, PRR16, FGF18, COL22A1, SH2D1A, ACTC1, SST, SCIN, C3, CXCL12, KIF5A, PLEKHH2, PRKACB, AADACL2, CRIP2, CCN2, PKMYT1, NPC1L1, INHA, VASN, ASAP1, MYBPHL, SV2A, VWF, CDH5, NTSR1, CMYA5, VGF, UGT1A4, CALHM5, MT1M, NOVA2, CELF3, WIPF1, IL12RB2, CHTF18, DKK3, SEMA3A, GP9, THSD7B, NAT1, WWC2, MMP10, ACE, FNDC4, VWDE, DSG2, C5AR1, RAMP1, PIGR, PXDN, SAA2, CCDC141, CDC42EP5, DAAM2, SRGAP2, IFIT1, ITIH5, SOCS3, SPARCL1, ZNF695, SIGLEC1, VWCE, CLEC17A, ST6GALNAC1, SELL, CA12, TNNT1, ABCA12, STXBP5L, NUDT10, FAIM2, FRMD6, TIMELESS, CLGN, PALM, GABRD, DHRS2, NRP2, ENOX1, CKB, STK32B, VASH2, RASIP1, RASSF8, ADGRD1, STAT4, CBARP, DNM1, TGFB2, SACS, TMEM74B, RRM2, PCDHB5, TNNI3, IL11, UGT1A7, SLC35F1, ZBTB16, EGFL7, BIRC5, HMGCS1, CCDC40, RASL12, TAFA5, CFAP65, LRRC7, TWIST2, ROBO1, SORCS1, DPEP2, RUMY2, KCNE1, RFX8, SAA1, FAM47E, SGO1, SPART, LILRA6, INSIG1, COLEC12, SLC30A4, CR1, NT5E, PLEKHO1, ADAMTS7, PANX2, PFKFB3, FUT5, OLFML2A, CACNA1A, FN1, HMCN2, PLEKHG4B, POU5F1B, COL1A1, ANGPTL2, TRPC4, MYO7A, CCDC80, BCL6B, CYP2S1, NIBAN3, BMP5, CHST10, GTF2H2, NTN4, UGT1A9, HOXD8, INHBA, TRPM4, MMP14, SH2D4B, PIK3AP1, ISX, GSTT2B, KRT6B, ELOVL5, FAM13C, SLC16A10, SUSD3, TMEM229A, ANK1, TTC7B, GGT5, ALOX15B, TUBB3, HAND2, ARC, CNGA3, SIRPA, FLT4, RGS7, VSTM4, DNAJB13, KCNJ8, LGI2, TMEM151A, ISLR2, TCN2, NT5DC4, SSUH2, PLN, MITF, CLDN18, ZBED2, BRCA2, NUDT1, FCAMR, PCDH9, PCDHA3, FHL3, LRRC74A, SRRM3, DSCC1, TDP2, ZNF667, HMMR, GNG4, CSMD2, PLAAT2, GPR37, ARHGAP40, DCLK3, ADD2, TMEM121, RGS4, ZNF382, SYPL2, LTBP2, DNAJB5, TRIL, SCD, TP73, CRYBA2, INSRR, NKAIN4, ADAMTS8, STON1, LIMS2, PTPRU, SVEP1, MCC, HMGCS2, PCDHAC1, VGLL3, TSHZ3, SRGAP2C, SLC25A2, A4GALT, SERPINA4, SLC6A16, ENPEP, KRT6A, PLA2G3, LGALS4, LAYN, SLC41A1, ADGRA2, C5orf58, SIRPG, ISLR, SEMA7A, DEPDC1B, NCAPG2, SYT17, SLC38A4, PRAME, MX1, GBP5, LBH, CDH16, DPY19L2, HTRA3, NECTIN3, AKT3, FST, TGFB3, APOBEC3H, HSD17B14, NECAB1, LCNL1, CNR1, CYP4F2, SPRED3, CHST15, SLC27A2, COL8A2, DDIT4, CNTNAP1, FREM1, NGF, FXYD6, KCNK3, ISM1, PTGER3, HES4, SERPINE1, SELENBP1, FCRL3, IQCJ-SCHIP1, RBPMS2, LOXL1, TRHDE, IL34, GPR3, CNGA1, IL21R, FLRT2, AMOTL1, MKI67, VNN2, SPRR1B, NAT2, ADM2, PAQR8, DBN1, GREB1, DGKG, TMEFF1, CHST1, HSPB8, MYLK, SAA2-SAA4, PALM2AKAP2, SMPX, CHST11, DHH, DYRK1B, CDC45, ATP8A2, CLSPN, SULF2, PLXNA4, COL13A1, CDCA3, PGR, RNF180, JCHAIN, ANKRD34A, MED12L, CD93, NEU4, FAM110B, TRABD2B, RIPOR2, TSPAN2, OSMR, AQP1, MUC20, LUM, GRAMD1B, CYRIA, LRRC32, VCAN, MFSD2B, TFF2, JCAD, NCS1, ZNF454, CFAP74, GPIHBP1, ADAMTS15, LMO3, ZNF334, MSRB3, ATP12A, ARSI, CERKL, CCDC169, ROR1, C3orf80, MXRA5, FZD9, FGFR1, ITGA5, RPE65, MXRA8, EMILIN1, KRT13, SMPDL3A, ELN, SUGCT, LMCD1, SPARC, CYP2E1, FCMR, PIK3R5, SLFN5, DYNC1I1, GABRA3, HLX, SLC7A5, C4BPA, PLCL1, SLC26A9, LGALS1, CXCL9, ZEB2, PCSK9, DTHD1, PCDHB7, CORO6, PDLIM7, GAS7, TMEM255B, ICOS, FCGBP, COL7A1, RGS9, FAM171A2, ZNF618, PDGFC, MOXD1, TNFRSF11A, SLC40A1, LINGO1, GINS3, CBX2, ANKRD33B, CHD5, PRKCB, HAPLN3, MGAM, PPP1R14A, KRTAP5-7, TIE1, IL6, TBATA, ARRB2, FBXO17, SLC45A1, PYHIN1, EPHB6, CPXM2, TREM1, GEM, RERG, EBF3, MAPK11, STUM, CCDC170, NAAA, TBX3, KRABD3, GNAO1, TRPC1, SYCP2, AKAP7, LRP8, DEFB1, WASF1, ACSS3, HLA-DOB, GTSF1, SNAP25, GPR4, ICAM1, TMEM37, HACD1, MTMR11, GUCY1B1, CFD, NPTXR, VWA5A, PRICKLE2, ANO2, SALL2, MRC1, CNN1, CALCRL, DYNLT5, C4orf50, HLA-DRB1, ATAD3C, ITGAX, GLI3, RFLNA, PLPP4, SSC5D, CALB2, COL11A1, FBLN2, PLA2G12B, SLC6A17, CPT1C, PTGIR, RFLNB, KCNB1, S1PR1, MMP16, NRM, KYNU, DOK5, MARCO, BLK, CCR7, IGF2BP3, BAG2, ANK2, SERTAD4, CERS4, KISS1R, TENT5B, CAMK1D, NOTCH4, INSYN1, TSC22D3, CR2, ZNF556, FNDC1, NEK2, COL6A3, ZCCHC24, LDLRAD3, COL4A2, LIN7A, NIBAN1, CSF2RA, NCAM1, GAL3ST1, PRUNE2, MFRP, ERG, SPATC1, DPYSL4, LGR6, NCAM2, BOLL, LILRB3, FOXC1, VAV2, C1R, KLHL4, GOLGA7B, ADGRL4, COL5A1, LOXL2, ZBTB46, PEAR1, SPON2, DNAAF9, PLXNB3, CCR8, CDH2, BGN, CHSY3, UBTD1, MS4A1, STOM, ULBP2, GP1BB, RELL2, SERPINB7, COL6A2, FBXL7, ZNF229, EBF1, SLC44A3, BCL2L15, SLC38A11, FKBP1B, PDPN, NFATC2, EGFL6, HGF, FUT1, DGKI, LY6E, CDH11, DKK2, UGT1A6, PLPP7, TM6SF1, FCGR3A, ANO5, COL21A1, SYDE1, NLRP3, H3-7, NOTCH3, MBIP, ECM2, FBXO2, SDC2, SHANK3, ELFN1, SACK1D, OOEP, BLM, ITGA7, ERC2, HOXB5, KIAA0319, STX1B, TRPV2, SLFN13, STAC, ATP6V0D2, HSPB6, COL9A1, CD28, FOXP3, CD70, SULF1, CSPG4, THY1, AQP12B, COL15A1, C11orf52, CAPN9, CEP295NL, HOPX, CABP7, IGFBP7, CPXM1, TNFSF4, ASF1B, ATP8B3, ADARB2, TAP2, LRRC73, HCLS1, DOCK4, MCM10, COL5A2, LCP1, IL19, PTGDS, TNFRSF13C, C6orf15, NAALADL1, UGT1A3, KCNE4, FADS6, ADAMTS14, MT1F, PLAU, CBX6, GFPT2, IL23R, S100A8, PODN, HLA-DMB, SOBP, UGT1A5, BATF3, COL24A1, C1QTNF5, HAND1, CHRD, PNMA5, ANKDD1B, LCN10, NLRP6, CACNA2D1, SGCD, PLA2G5, KRT23, UCN2, TNFRSF9, HEYL, ADGRB2, OAS3, CHI3L1, MAFB, TFPI2, MAP9, MFAP2, ZNF469, ZC3H11B, ANO7, BMP8A, SOX17, NTN5, GBGT1, BICC1, GNB5, ANXA8, PCDHA2, CRABP2, SHCBP1, LHX6, FAT3, RGS16, LHFPL6, C2CD4C, SLC22A17, FCER2, PRODH, MYO18B, IL2RA, VPS37D, SMAD7, PDCD1, TRO, MDGA1, WDFY4, JAK3, C11orf21, PI15, SHC4, IKBIP, TPM2, EYA1, DEMA1, IFI6, GLI1, ZNF831, PHLDA1, HSPB7, ADGRF5, ADAMTS2, ODAD3, DZIP1L, NOS3, MSN, ONECUT2, MEOX1, CCDC3, CLDN22, LETM2, TMEM158, IZUMO1, ACAN, RAD51AP1, MMP3, INS-IGF2, ST3GAL4, GAS1, TCP11, TNS1, B4GALNT1, S100A9, GPR78, SYT12, ST6GALNAC6, EPHA6, ADAMTS4, TNR, BHLHE22, KNDC1, GLIS2, RUMY1, ZEB1, FZD10, TBC1D9, CALD1, MSX1, ANXA6, SLC2A3, HECW1, TUB, CTHRC1, TRPC3, ETV5, HTRA1, FAM3D, ALPK2, SCGB2A1, CNR2, EBF2, HROB, FKBP10, EPB41L4B, HECW2, AHNAK2, IHH, SBK1, LRRC31, RASSF2, CYP2W1, SLC13A3, IGF2, ALDH4A1, RASD1, RNF150, LYNX1, FHAD1, ALDH1L2, PCDH17, SHISA4, POPDC2, DLG4, FCRL1, BASP1, CCDC8, TMEM45A, LILRB2, CERCAM, MCOLN3, MEX3A, S1PR3, KLHL5, GPR84, ZNF284, NACA2, PCLAF, PHYHIPL, MSC, MCEMP1, ISG15, FBP1, COL9A3, COL19A1, CDR2L, TMEM132C, SLC8A2, ANKRD13B, OLFML3, ANG, HOXC11, ORC6, ANGPT1, STARD8, HBD, CPZ, TMEM200A, MTFR2, MYH10, CHST5, STRIP2, INHBB, ADRA1D, FADS3, MATN3, PTK7, OLFML2B, SPINK13, TSPAN9, KRT15, CCL18, ADA, THBS4, KCNH4, TNFSF15, TIGIT, NCAPH, SAMSN1, VIM, ST3GAL1, RAB34, THEMIS2, UPP1, PRDM6, PCOLCE, ANO3, CRISPLD2, RDX, FBLN7, HLF, FOXS1, SLC4A3, TCF12, KLRG2, HCAR3, TYRO3, ETNK2, CALCA, DIAPH3, VSNL1, UGT1A8, MEDAG, SYNM, ADH6, LAMP3, ERP27, RHOH, POSTN, PDE2A, TNFRSF8, MMP1, FBF1, NR2F1, LAMA2, ZNF512B, CEP128, MB, CXCL8, SP140, CYP3A4, ZFHX4, GALNT9, PCDHB6, LCP2, SHISA2, KIF18B, CCDC150, CAPG, MAOA, CEP170, SPRR1A, SPACA6, CALML6, TCF4, RNF186, SELE, TDRP, DZIP1, NTM, C11orf16, RBP1, RTL5, ARL11, COL12A1, RARG, GPA33, LHCGR, RGMA, IL26, PRR15, MYT1, MPDZ, ST6GALNAC5, FANCB, EVC2, LGSN, CDK1, AIM2, THBD, HILPDA, L1CAM, LSAMP, ATP1A3, CYGB, RELT, CLEC5A, MTTP, FGD5, NTNG2, VSIG1, GNG11, NES, CD300C, INSM1, HSF2BP, IFITM3, SLC6A19, TMEM131L, SLC7A11, KLK6, COL4A1, PTPRN, TMEM132A, SOX7, COXFA4L3, OR2A1, RASGRP2, GPR156, FAM124A, FSCN1, RUNX1T1, WIPF3, HAVCR1, AFAP1L1, SCHIP1, F2RL3, SQLE, NUP210, RIC3, RAB35, HOXB13, ZNF385A, POTEF, ADH1C, DCHS2, PERM1, SPRR3, CTXN1, TIMD4, AKR1B15, DMP1, FKBP5, CYP4B1, FJX1, PRDM16, WNT5A, PDGFB, MAB21L3, PCDHA1, IBSP, MAMLD1, FILIP1L, ITGB2, CCN4, SLC16A9, ADAMTS16, TLR2, AREG, ST8SIA1, UPB1, MRC2, MPO, KIF5C, PCDH15, DCLK1, LRRC75A, CLEC14A, SNX10, SLA, AKAP5, ADAMTS6, ROBO3, ENAM, F7, MPP2, ITK, PRLR, TAL1, PLBD1, FADS1, LCK, CAVIN3, NXPE4, MAGEA6, MX2, TNFSF8, SYTL2, SCG2, BEND7, PRSS1, NLGN2, IL2RB, CAVIN2, RUFY4, CD37, PGF, HOXD3, ZMYND12, KIRREL1, ZNF418, IQSEC3, HELLS, COXFA4L2, EHD2, GALNT15, GJA4, ADAMTSL4, HOXB6, CDCA5, TEDC2, MUC6, MRAS, SERPING1, HHIP, SFRP4, TERT, PRRX1, SOX5, BACH2, DDR2, CCNF, WIF1, GK, MOGAT2, LRRC15, SLC9A7, TRIB3, FAM162B, PLXDC1, ABCC2, CCL22, SLC6A4, STARD4, EDN1, TMEM47, FCGR2B, SOX11, APLP1, NXN, DPF1, RAB3IL1, CAV2, DNAH8, CEACAM4, YPEL4, CD34, PALMD, SMTNL1, KIAA1549L, SMOC1, ADAMTS12, SRGAP2B, LRCH2, THSD7A, GPR173, CYB561D2, PHEX, RAB31, MAD2L2, CLEC2B, CLEC11A, PKLR, CLDN16, LRRK2, TIMP2, SLC43A3, KLHL30, PLIN2, KCTD16, ZNF662, GPR150, ITIH3, CD40, ARHGAP23, SKA3, AKR1B10, TBPL2, AXL, GZMB, RIPOR3, GINS1, UBE2E2, HEY2, SHANK1, FAM180A, GABRQ, EREG, SFRP2, GATA3, NOX4, SRPX2, HHEX, HAPLN4, PRELP, BCAT1, TSPAN7, CLMP, SAA4, ADAMTS9, INSYN2B, MYH13, KCNS2, IGFBP1, WASF3, ADGRE2, HSPA12B, CPLX2, PPFIA2, OSCAR, SLFN11, HNMT, WWTR1, CACNA2D2, LARP6, SPTBN5, MME, SLC22A8, LDB2, COL5A3, HS6ST1, CEP55, INA, SORL1, CAMKV, MZT1, KLHDC8A, ALDH3A1, PADI2, BRSK1, HPGDS, GP5, LDLR, TSPAN8, PTPRS, AGBL1, ATG9B, KRT16, NRP1, KIF26B, ECSCR, C1orf162, CLIP4, PLA2G2F, CD163, SEMA3C, H4C11, CAPN14, SLC22A31, KLK3, GPC6, IP6K3, MORN3, SCML4, RHOJ, GRPR, CTNNA3, SUV39H1, FABP1, TTC16, RAD54L, CTLA4, FOXN1, LDOC1, SLC38A3, PEX11A, SERPINA3, EXO1, NKX3-2, GALNT18, KRT75, CD84, HYDIN, CLEC4E, MMP2, EPHB1, PTP4A3, PAPPA, GPX8, SIRPB2, AOC1, CENPI, EBF4, IHO1, CORIN, HS3ST3A1, SH2D7, PAPPA2, KCNQ3, ATOH8, TM6SF2, RPS5, ALDOB, CAVIN1, TREML2, GNB4, NXPE1, KCNH2, APOBEC3C, COL20A1, PCDHA11, SOWAHB, FOSL1, PPARG, MPP3, CD109, NABP1, DDIAS, NRXN3, DACT3, CRISPLD1, FAM234B, SPOCK1, ABCC9, DGCR6, TUSC3, C5AR2, GZMK, HYCC1, BSN, FGF14, UBE2C, PYGO1, ARHGAP44, KRT32, APBA2, CD3E, PHACTR3, MAPK8IP2, STC1, HFM1, SAMD13, MYBL2, COL6A1, FCGR2A, CREB5, PRAF2, NGFR, HEG1, PYGM, FSTL3, FGF12, APLNR, EOMES, ARHGEF15, KLRG1, HOXD4, BTBD19, ALPL, SFTPB, CLEC12A, PLAG1, ITLN1, CXCL17, LOXHD1, TNFRSF17, ANP32E, TDO2, KIAA0408, ADCY2, FYN, IGF2BP1, MAGEA3, GPR171, FPR1, TCEA2, CEL, PADI3, PARVB, NEURL3, CABP4, SLC9A2, LOX, JAKMIP1, BATF, LY6K, GIPC3, ANO4, PRSS22, SIX4, NRAP, SERPINB5, CLTCL1, TENM4, ULBP1, ZNF670, KCNK9, SNAI1, SPON1, HLA-DRB5, MEP1A, NPDC1, CHRNA1, B3GALT1, PIWIL1, HCAR2, B3GNT8, PAEP, ALK, GP2, ACHE, HES6, ASPN, CD247, TWIST1, NNMT, CCDC102B, GASK1A, FOXC2, PCBP3, GZMH, FADS2, CALY, TTC24, CCN1, GRIK5, SEZ6L, CD274, ERFE, SCRN1, CYP4F12, GJA5, MEIS3, ASIP, AVPR1A, ZNF385D, LARGE2, AURKB, PPP1R36, SPATA18, TMEM238L, TECTA, TCFL5, XRCC2, PABPC4L, ZNF853, ETV1, ACSL4, AGR3, ARRDC5, DES, KCNC2, FXYD3, ANGPTL4, ADARB1, CDA, CCL21, MYCT1, IFI44L, TSHZ1, ASPG, MKX, MCM2, CSRP2, WNT3, MAP1B, KRT17, SYNPO2, GPM6A, ASGR1, SYT11, PBLD, CRLF2, FAM194C, TRIM71, MROH6, SORCS2, FGF1, HSPA1A, ADGRL2, SH2D5, DAPK2, ADAM23, CDC6, PSAT1, CST1, COL3A1, CBS, OGN, TAGLN, KCNMB4, BCAS1, G0S2, MOV10L1, PLXND1, KCNB2, DNASE1L3, OTUD1, APLN, PACSIN3, SLC2A5, ADAM32, UBASH3B, CHRM2, TMEM220, SFMBT2, NXPH3, HHIPL1, CST4, FIBIN, KIF4A, GPR19, KIAA1614, EFEMP2, LRFN1, OMD, COL14A1, FLNA, DDN, ECEL1, KCND2, PZP
Column: Table4.xlsx-Table_4-gene_name

Paper: PMC13053286
